Paper: PMC8593468
Source: Rummagene, which extracts columns of genes from supplementary tables. Genes are given as human symbols even where the study used another organism, and not in the table's order.

Column: Table2.docx-0-Candidate_genes
Caption: Click here for additional data file
Genes (8): GPC6, ARMC9, LPP, LSM5, PAPPA, HTR1F, MSTN, GRM8

Column: Table4.docx-0-Candidate_genes
Caption: Click here for additional data file
Genes (9): LRIG1, NRG3, HIBADH, SOX5, TAS2R42, TENT5A, GLIPR1L1, MSTN, PRDM10

Column: Table3.docx-0-Candidate_genes
Caption: Click here for additional data file
Genes (5): PLCXD3, TENT5A, NBAS, FBRSL1, LARGE1
